Paper: PMC11519640
Source: Rummagene, which extracts columns of genes from supplementary tables. Genes are given as human symbols even where the study used another organism, and not in the table's order.

Column: 41541_2024_994_MOESM1_ESM.docx-9-Ab_target
Genes (8): SELL CD4 CD44 CD8A IL17A IL22 IL4 TNF
